Gene lists read by software from the paper's tables and supplementary files (Rummagene). Names were converted to human gene symbols, whatever the organism studied; row order is not kept.

Genes (2115): A1CF, ABCC3, ABCF2, ABHD11, ABHD12, ABHD17C, ABHD3, ABI1, ABLIM1, ABO, ABRACL, ACAA1, ACAA2, ACADS, ACAT1, ACLY, ACSL3, ACSL5, ACSM3, ACTB, ACTG1, ACTL6A, ACTN4, ACTR2, ACTR3, ACY1, ADGRE5, ADGRG1, ADH1C, ADI1, AGPAT2, AGR2, AGR3, AHCYL1, AHCYL2, AHNAK, AHR, AK1, AKAP13, AKAP19, AKAP9, AKIRIN1, AKR1A1, AKR1C2, AKR1C3, AKR7A2, ALAS1, ALDH1A1, ALDH1B1, ALDH2, ALOX5, AMIGO2, AMN, ANAPC11, ANAPC16, ANAPC5, ANG, ANK3, ANKRD10, ANKRD12, ANKRD22, ANKRD40CL, ANPEP, ANXA11, ANXA13, ANXA2, ANXA3, ANXA4, ANXA7, AOC1, AP1M2, AP2B1, AP2S1, APEX1, APIP, APLP2, APP, APPL2, APRT, AQP1, AQP8, ARC, AREG, ARF3, ARF4, ARFGEF3, ARGLU1, ARHGAP18, ARHGDIA, ARHGDIB, ARHGEF38, ARID1A, ARID4B, ARID5B, ARL14, ARL2BP, ARL3, ARL4A, ARL6IP1, ARL6IP4, ARL6IP5, ARPC1B, ARPC2, ARPC3, ARPC5, ARPP19, ARRDC3, ASAH1, ASCL2, ASF1A, ASL, ASPH, ASRGL1, ASS1, ATF3, ATF4, ATF5, ATOH1, ATOX1, ATP1A1, ATP1B1, ATP1B3, ATP2A3, ATP2B1, ATP5F1A, ATP5F1B, ATP5F1C, ATP5F1D, ATP5F1E, ATP5IF1, ATP5MC1, ATP5MC2, ATP5MC3, ATP5MF, ATP5MG, ATP5MJ, ATP5MK, ATP5PB, ATP5PD, ATP5PF, ATP5PO, ATP6V0B, ATP6V0D1, ATP6V0E1, ATP6V1G1, ATRX, AURKAIP1, AVIL, AVPI1, AZGP1, AZIN1, B2M, B3GALT5, B3GNT3, B3GNT7, B4GALNT4, BACC1, BAD, BAIAP2L1, BANF1, BAZ1A, BAZ1B, BAZ2B, BBLN, BCAR1, BCAS1, BCAS2, BCL2L1, BCL3, BCLAF1, BDH1, BEST4, BEX1, BEX3, BHLHE40, BHLHE41, BICDL2, BID, BIK, BIRC3, BLNK, BLOC1S1, BMP2, BMP7, BMX, BNIP3L, BOLA3, BPTF, BRD2, BRD3, BRI3, BRK1, BSG, BTF3, BTG1, BTG2, BTG3, BTNL3, BUB3, BUD31, BZW1, C11orf58, C12orf75, C18orf32, C19orf33, C19orf53, C1QBP, C1orf21, C2CD4B, C5orf15, CA1, CA12, CA2, CA4, CA7, CA8, CAB39, CACNA1A, CACNA2D1, CACNB2, CACYBP, CADPS, CALCOCO2, CALM1, CALML4, CAMK2N1, CAP1, CAPG, CAPN2, CAPRIN1, CAPZB, CARD16, CASP6, CAST, CAV1, CAV2, CBFA2T2, CBR1, CBX1, CCDC112, CCDC14, CCDC186, CCDC32, CCDC68, CCL14, CCL15, CCL20, CCL23, CCL28, CCN1, CCND1, CCNG1, CCNI, CCNL2, CCPG1, CCSER1, CCT2, CCT3, CCT4, CCT6A, CCT8, CD151, CD164, CD177, CD24, CD2AP, CD320, CD44, CD47, CD59, CD63, CD74, CD9, CD99, CDA, CDC34, CDC42, CDC42EP3, CDC42EP4, CDC42EP5, CDC5L, CDCA7, CDCP1, CDH1, CDH17, CDHR5, CDK2AP1, CDK6, CDKN1A, CDKN1C, CDKN2B, CDX1, CEACAM1, CEACAM5, CEACAM6, CEACAM7, CEBPA, CEBPD, CELF3, CEP126, CEP15, CERS6, CES2, CFAP20, CFDP1, CFL1, CFLAR, CFTR, CGN, CHCHD10, CHCHD2, CHD3, CHD4, CHD6, CHD7, CHGA, CHGB, CHMP1B, CHMP2A, CHMP2B, CHMP4B, CHMP5, CHORDC1, CHP1, CHP2, CHPT1, CHST5, CHURC1, CIAO2A, CIAO2B, CIB1, CIRBP, CISD3, CITED2, CKAP4, CKB, CKMT1A, CKS2, CLCA1, CLCA4, CLDN23, CLDN3, CLDN4, CLDN7, CLIC1, CLIC5, CLK1, CLN5, CLPTM1, CLSTN1, CLTA, CLTB, CLU, CMBL, CMIP, CMTM6, CMTM7, CMTM8, CMYA5, CNBP, CNMD, CNN3, CNOT7, CNPY2, COL17A1, COL27A1, COMMD3, COMMD6, COPB2, COPE, CORO1B, COX17, COX20, COX4I1, COX5A, COX5B, COX6A1, COX6B1, COX6C, COX7A2, COX7A2L, COX7B, COX7C, COX8A, COXFA4, COXFA4L3, CPE, CRACR2B, CRB3, CREB3L1, CREG1, CRIP1, CRIPT, CRNKL1, CRYBA2, CRYL1, CSDE1, CSKMT, CSNK1A1, CSNK1E, CSRP2, CST3, CSTB, CTBP2, CTNNA1, CTNNB1, CTNND1, CTSA, CTSB, CTSC, CTSD, CTSE, CTSS, CTSZ, CUEDC2, CUTA, CXCL1, CXCL16, CXCL2, CXCL3, CXXC4, CYB5A, CYB5R3, CYBA, CYC1, CYCS, CYP27A1, CYP2W1, CYP3A5, CYP51A1, CYSTM1, CYTH2, DAB2, DAD1, DAG1, DAZAP2, DBI, DBN1, DBNL, DCLK2, DCXR, DDA1, DDAH2, DDC, DDIT3, DDIT4, DDOST, DDT, DDX1, DDX17, DDX21, DDX24, DDX39B, DDX3X, DDX46, DDX5, DDX6, DDX60, DECR1, DEPP1, DGAT1, DGKZ, DHRS11, DHRS3, DHRS7, DHRS7B, DHX36, DHX9, DLD, DLGAP4, DLL1, DLL4, DMAC1, DMBT1, DMXL1, DNAJA1, DNAJA2, DNAJB1, DNAJB6, DNAJC10, DNAJC12, DNAJC15, DNASE2, DNM2, DNPH1, DNTTIP1, DSC2, DSG2, DSP, DST, DUSP1, DUSP4, DUT, DVL3, DYNC1I2, DYNC1LI2, DYNLL1, DYNLRB1, DYNLT1, EBPL, ECE1, ECH1, ECHS1, ECI1, ECI2, EDF1, EDN1, EDN3, EEF1A1, EEF1B2, EEF1G, EEF2, EFHD2, EFNB1, EFNB2, EGR1, EGR3, EHD4, EID1, EIF1, EIF1B, EIF3A, EIF3D, EIF3E, EIF3F, EIF3H, EIF3I, EIF3K, EIF3L, EIF4A1, EIF4A2, EIF4A3, EIF4B, EIF4E2, EIF4G2, EIF4G3, EIF5, EIF5A, EIF5B, EIF6, ELAPOR1, ELAVL1, ELF1, ELF3, ELL2, ELOB, ELOC, ELOVL7, EMB, EMC10, EMP1, EMP2, ENO1, ENPP2, ENTPD5, ENTPD6, ENY2, EPB41L4A, EPCAM, EPHA2, EPHB2, EPHB3, EPHX2, EPS8, EPS8L2, EPS8L3, ERBB2, ERBB3, ERGIC1, ERH, ERLN, ERN2, ERP44, ERRFI1, ESD, ESRP1, ETFA, ETFB, ETHE1, ETNK1, ETS1, ETS2, ETV1, EWSR1, EZH2, EZR, F11R, FAAP20, FABP1, FABP2, FABP5, FAM162A, FAM177A1, FAM3C, FAM3D, FAM89B, FAS, FAU, FBLIM1, FBXL15, FBXO32, FBXW5, FCGBP, FCGRT, FDFT1, FDPS, FERMT1, FEV, FH, FKBP1A, FLNB, FLOT1, FN1, FNBP1, FNBP1L, FNBP4, FOS, FOSB, FOXA1, FOXA2, FOXA3, FOXP1, FRA10AC1, FRMD4B, FRYL, FRZB, FSCN1, FTH1, FTL, FUBP1, FUCA1, FUS, FXR1, FXYD3, FYB1, G2E3, G3BP2, GABARAP, GABARAPL2, GADD45A, GADD45B, GADD45G, GALNT1, GALNT12, GALNT3, GALNT5, GALNT7, GAPDH, GAS6, GBP3, GCC2, GCG, GCH1, GCLC, GCNT3, GDF15, GDI1, GDI2, GFER, GFUS, GGCT, GGH, GGT6, GHITM, GIPC1, GJB3, GLO1, GLRX, GLRX5, GLS, GLUL, GMDS, GMNN, GNA11, GNAI2, GNAI3, GNAS, GNB1, GNB2, GNG10, GNG12, GNG2, GNG5, GNPTAB, GOLGA2, GOLGA4, GOLGB1, GOLIM4, GOLM1, GOSR1, GOT2, GPA33, GPBP1, GPI, GPR137, GPR15LG, GPR160, GPRC5A, GPRC5C, GPRIN3, GPX2, GPX4, GRINA, GRN, GRSF1, GSAP, GSE1, GSKIP, GSN, GSTK1, GSTM4, GSTP1, GTF2H5, GTF2I, GTF3C6, GUCA2A, GUCA2B, GUCY2C, GUSB, H1-0, H1-10, H1-2, H2AC25, H2AC6, H2AJ, H2AZ1, H2AZ2, H2BC21, H2BC5, H3-3A, H3-3B, HADH, HCK, HDAC1, HDAC2, HDGF, HDGFL3, HDHD3, HDLBP, HEBP1, HEPACAM2, HEPH, HES1, HES4, HES6, HGD, HHLA2, HID1, HIGD1A, HIGD2A, HINT1, HIP1R, HK2, HLA-A, HLA-B, HLA-C, HLA-DRA, HLA-DRB1, HLA-E, HLA-F, HMG20B, HMGB1, HMGB2, HMGB3, HMGCS2, HMGN1, HMGN2, HMGN3, HNMT, HNRNPA0, HNRNPA1, HNRNPA2B1, HNRNPA3, HNRNPAB, HNRNPC, HNRNPD, HNRNPDL, HNRNPH1, HNRNPH3, HNRNPK, HNRNPM, HNRNPR, HNRNPU, HOOK1, HOXA10, HOXB9, HPCAL1, HPGD, HPGDS, HPS1, HS3ST1, HSBP1, HSBP1L1, HSD11B2, HSD17B11, HSD17B2, HSP90AA1, HSP90AB1, HSPA1A, HSPA1B, HSPA2, HSPA4, HSPA5, HSPA8, HSPA9, HSPB1, HSPD1, HSPE1, HSPH1, HTATSF1, ICA1, ICAM1, ICAM2, ID1, ID2, ID4, IDH1, IDH2, IDH3B, IDS, IER2, IER3, IER5, IFI27, IFI27L2, IFI30, IFI6, IFITM1, IFITM2, IFNGR1, IFNGR2, IFRD1, IFT25, IGFBP2, IGFBP3, IGSF3, IHH, IL10RB, IL13RA1, IL17RB, IL18, IL1B, IL1R2, IL2RG, IL32, IL6ST, ILF2, ILF3, IMP4, IMPA2, IMPDH2, INAVA, INF2, ING1, INSL5, INSM1, INSR, IP6K2, IQGAP1, IQGAP2, IRAG2, IRF2, IRF2BP2, ISG15, IST1, ITGA3, ITGA6, ITGB1, ITGB4, ITLN1, ITM2B, ITM2C, ITPR2, ITPRID2, IVNS1ABP, JAGN1, JAK1, JMJD1C, JPT1, JUN, JUNB, JUND, JUP, KCNE3, KCNK1, KCTD12, KDELR1, KDELR2, KDM1A, KDM5A, KDM5B, KDM6B, KDM7A, KHDRBS1, KIAA1217, KIDINS220, KIF13B, KIF19, KIF5B, KIF5C, KLC1, KLF10, KLF4, KLF5, KLF6, KLHL24, KLK1, KLK12, KMT2A, KMT2C, KMT2E, KRT18, KRT19, KRT20, KRT7, KRT8, KRTCAP3, KTN1, L1TD1, LACTB2, LAD1, LAMA3, LAMB1, LAMB3, LAMC2, LAMP1, LAMTOR2, LAMTOR4, LAPTM4A, LAPTM4B, LARP1, LASP1, LCN2, LDHA, LDHB, LDLR, LEFTY1, LEPROT, LFNG, LGALS2, LGALS3, LGALS3BP, LGALS4, LGALS9, LGR5, LIMA1, LIMD2, LIMS1, LIPH, LITAF, LIX1L, LMAN1, LMNA, LMO4, LMO7, LPP, LRATD1, LRP1, LRP10, LRRC19, LRRC26, LRRC42, LRRFIP1, LSM4, LSM6, LSR, LTAP1, LTB, LUC7L, LUC7L3, LXN, LY6E, LYPD8, LYZ, MACF1, MACROH2A1, MACROH2A2, MAD2L2, MAFB, MAFF, MAGED2, MAL2, MALL, MALT1, MAN1A1, MAN2B1, MAOA, MAP1LC3A, MAP1LC3B, MAP7, MAPK3, MARCKS, MARCKSL1, MATK, MATN2, MBNL1, MBOAT2, MCL1, MCUR1, MDH1, MDH2, MDK, MEP1A, METTL9, MFAP2, MGAT4B, MGLL, MGST1, MGST2, MGST3, MIA, MIA3, MICAL1, MICOS10, MICOS13, MIDN, MIEN1, MIER1, MIF, MIMS2, MISP, MKNK2, MLEC, MLF1, MLPH, MLXIPL, MMADHC, MMP14, MMP24OS, MMP28, MOB1A, MORF4L1, MORF4L2, MPC1, MPC2, MPHOSPH8, MPZL1, MRFAP1, MRPL11, MRPL12, MRPL13, MRPL16, MRPL22, MRPL34, MRPL41, MRPL42, MRPL51, MRPS12, MRPS18A, MRPS21, MRPS24, MRPS33, MRPS7, MS4A12, MS4A8, MSI2, MSLN, MSRB2, MT-ATP6, MT-ATP8, MT-CO1, MT-CO2, MT-CO3, MT-CYB, MT-ND1, MT-ND2, MT-ND3, MT-ND4, MT-ND4L, MT-ND5, MT1E, MT1F, MT1G, MT1H, MT1M, MT1X, MT2A, MTCH2, MTDH, MTHFS, MTIF3, MTSS1, MUC12, MUC13, MUC2, MUC20, MUC3A, MUC4, MUC5B, MVP, MX1, MXD1, MXI1, MYADM, MYB, MYC, MYCL, MYEF2, MYH14, MYH9, MYL12A, MYL12B, MYL6, MYL6B, MYLIP, MYO10, MYO15B, MYO1A, MYO1B, MYO1D, MYO5B, MYO6, MYO7B, MYOF, MZT2B, NAA38, NACA, NAE1, NAMPT, NANS, NAP1L1, NAP1L4, NAPA, NBN, NBPF14, NCCRP1, NCEH1, NCK1, NCOA7, NCOR1, NDFIP1, NDRG1, NDUFA1, NDUFA10, NDUFA12, NDUFA2, NDUFA6, NDUFAB1, NDUFAF4, NDUFB10, NDUFB11, NDUFB2, NDUFB3, NDUFB4, NDUFB5, NDUFB6, NDUFB7, NDUFB8, NDUFB9, NDUFC2, NDUFS2, NDUFS3, NDUFS6, NDUFS7, NDUFS8, NDUFV1, NDUFV2, NECAP2, NECTIN2, NECTIN3, NEDD4L, NEDD9, NEMF, NEU1, NEURL1, NEUROD1, NEUROG3, NFE2L1, NFE2L3, NFKB1, NFKB2, NFKBIA, NFKBIE, NHERF1, NHERF4, NHSL3, NICOL1, NINJ1, NIPAL3, NIPSNAP1, NISCH, NKTR, NKX2-2, NME2, NOB1, NONO, NOP53, NOSTRIN, NOTCH2, NOX1, NOXO1, NPC2, NPDC1, NPM1, NR2F6, NR4A1, NR4A2, NRARP, NRBF2, NREP, NRIP1, NSD3, NT5C, NT5DC1, NTRK2, NUCB2, NUCKS1, NUCLEOLIN, NUDT4, NUMA1, NUPR1, NXF1, NXPE4, OAF, OAS1, OAT, OAZ1, OCIAD2, ODC1, OGFRL1, OLA1, OLFM4, OPTN, OR51E1, ORMDL2, OST4, OSTF1, OTOP2, OTULINL, P4HB, P4HTM, PA2G4, PABPC1, PACSIN2, PADI2, PAIP1, PAIP2, PAM, PAPSS2, PAQR8, PARD3, PARK7, PARM1, PARP4, PAWR, PAX4, PBRM1, PBXIP1, PCBD1, PCBP1, PCBP2, PCBP4, PCF11, PCK1, PCK2, PCM1, PCNP, PCSK1, PCSK1N, PCSK7, PDCD10, PDCD4, PDCD5, PDCD6IP, PDE3B, PDE9A, PDHA1, PDIA3, PDIA4, PDLIM1, PDLIM5, PDXDC1, PDZK1IP1, PEBP1, PEF1, PERP, PFDN2, PFDN4, PFDN5, PFKL, PFN1, PFN2, PGD, PGK1, PHB1, PHB2, PHC2, PHF14, PHF20L1, PHF3, PHGR1, PHIP, PHLDA1, PHLDA2, PI3, PICALM, PID1, PIGP, PIGR, PIGZ, PIK3CG, PIK3R1, PIM3, PKIB, PKM, PKP2, PKP3, PLA2G10, PLA2G12A, PLA2G2A, PLAC8, PLAU, PLBD1, PLCB2, PLCB4, PLCD3, PLCE1, PLCG2, PLD3, PLEC, PLEKHB1, PLEKHB2, PLGRKT, PLIN2, PLIN3, PLK2, PLOD2, PLP2, PLPP1, PLPP2, PLPP5, PLS1, PLSCR1, PLXNB2, PMAIP1, PMEPA1, PMP22, PMPCB, PNISR, PNKD, PNPLA2, PNRC1, POF1B, POLD1, POLD3, POLD4, POLR2K, POLR2L, POLR3GL, POMP, PON2, PON3, PPA1, PPA2, PPDPF, PPFIBP2, PPIA, PPIC, PPP1CA, PPP1CB, PPP1R10, PPP1R14B, PPP1R14D, PPP1R1B, PPP2R2A, PPP3CA, PPP4C, PPP4R2, PRAC1, PRAP1, PRCP, PRDX1, PRDX2, PRDX3, PRDX4, PRDX5, PRDX6, PRELID1, PRKAR1A, PRMT1, PRMT2, PROX1, PRPF38B, PRPF40A, PRR13, PRR15L, PRRC2B, PRRC2C, PRSS23, PRSS3, PRSS8, PRXL2A, PSAP, PSMA2, PSMA4, PSMA6, PSMA7, PSMB1, PSMB5, PSMC5, PSMD4, PSME1, PSME2, PSTPIP2, PTAFR, PTBP3, PTGES2, PTGS1, PTMA, PTMS, PTOV1, PTPN12, PTPN18, PTPRF, PTRHD1, PTS, PTTG1IP, PXMP2, PYCARD, PYGB, PYY, QDPR, QPCT, QSOX1, QTRT1, RAB11A, RAB11FIP1, RAB25, RAB26, RAB2A, RAB32, RAB3B, RAB5B, RAB5C, RAB5IF, RAB8A, RAB9A, RABAC1, RABGAP1L, RAC1, RACK1, RAD23B, RAD50, RALY, RAN, RANBP1, RANBP2, RAP1B, RAP1GAP, RAP1GAP2, RARRES1, RARRES2, RASD1, RASSF6, RASSF7, RB1CC1, RBBP4, RBBP6, RBCK1, RBFOX2, RBM25, RBM3, RBM38, RBM39, RBM4, RBM47, RBM8A, RBMX, RBP1, RBPJ, RBX1, RCC2, RCN1, RCN2, RDH11, REEP3, REEP5, REG4, RELB, REP15, REPIN1, RETREG1, RETSAT, REV3L, REXO2, RFLNA, RFTN1, RFX3, RFX6, RGMB, RGS13, RGS16, RGS2, RGS9, RHEB, RHOA, RHOB, RHOBTB3, RHOC, RHOV, RHPN2, RIMBP2, RIOK3, RNASE1, RNASE4, RNASEK, RNASET2, RND1, RNF11, RNF114, RNF125, RNF138, RNF145, RNF181, RNF186, RNF19A, RNF213, RNF43, RNF44, RNF5, ROCK1, ROCK2, RPAIN, RPAP3, RPL10, RPL10A, RPL11, RPL12, RPL13, RPL13A, RPL14, RPL15, RPL17, RPL18, RPL18A, RPL19, RPL21, RPL22, RPL23, RPL23A, RPL24, RPL26, RPL27, RPL27A, RPL29, RPL3, RPL30, RPL31, RPL32, RPL34, RPL35A, RPL36, RPL36A, RPL36AL, RPL37, RPL37A, RPL38, RPL39, RPL4, RPL41, RPL5, RPL6, RPL7, RPL7A, RPL7L1, RPL8, RPL9, RPLP0, RPLP1, RPLP2, RPS10, RPS11, RPS12, RPS13, RPS14, RPS15, RPS15A, RPS16, RPS17, RPS18, RPS19, RPS19BP1, RPS2, RPS20, RPS21, RPS23, RPS24, RPS25, RPS26, RPS27, RPS27A, RPS27L, RPS28, RPS29, RPS3, RPS3A, RPS4X, RPS4Y1, RPS5, RPS6, RPS7, RPS8, RPS9, RPSA, RPUSD3, RRAD, RRAS, RRBP1, RSF1, RSL1D1, RSL24D1, RSRC2, RTCB, RTF1, RTN4, RTRAF, RYBP, S100A10, S100A11, S100A14, S100A16, S100A6, S100P, SAMD9, SAP30, SAP30BP, SARAF, SAT2, SBDS, SBNO1, SCAF11, SCAND1, SCARB2, SCG2, SCG3, SCG5, SCGN, SCIN, SCNN1A, SCNN1B, SCOC, SCT, SDC2, SDC4, SDCBP, SDCBP2, SDHA, SDHB, SDHC, SDHD, SDR16C5, SEC11C, SEC31A, SEC61B, SEC62, SEC63, SELENBP1, SELENOH, SELENOK, SELENOM, SELENOP, SELENOS, SELENOT, SELENOW, SEM1, SEMA3B, SEPTIN11, SEPTIN2, SERBP1, SERINC1, SERINC2, SERP1, SERPINA1, SERPINB1, SERPINB6, SET, SETD2, SF1, SF3B1, SF3B6, SFN, SFPQ, SFT2D1, SGK1, SGPP2, SH2D6, SH2D7, SH3BGRL, SH3BGRL3, SH3GLB1, SH3KBP1, SH3YL1, SHROOM3, SHTN1, SI, SIAE, SIGIRR, SIGMAR1, SINHCAF, SIRT6, SIVA1, SKAP2, SKP1, SLC12A2, SLC18A1, SLC25A3, SLC25A39, SLC25A5, SLC25A6, SLC26A2, SLC26A3, SLC27A2, SLC27A3, SLC28A2, SLC29A4, SLC2A6, SLC35A3, SLC37A1, SLC38A11, SLC38A2, SLC39A1, SLC39A7, SLC40A1, SLC44A4, SLC4A4, SLC50A1, SLC51B, SLC5A1, SLC5A6, SLC66A2, SLC67A1, SLC6A8, SLIRP, SLK, SLPI, SLTM, SLU7, SMAP1, SMARCA2, SMARCA5, SMARCC1, SMARCC2, SMARCE1, SMC4, SMC5, SMCO4, SMIM14, SMIM22, SMOC2, SMPDL3A, SNAP23, SNRNP70, SNRPE, SNRPG, SNRPN, SNX10, SNX2, SNX5, SNX6, SOCS3, SOD1, SOD2, SOD3, SON, SORD, SOX4, SOX8, SOX9, SP100, SPAG9, SPATS2L, SPDEF, SPIB, SPINK1, SPINK4, SPINK5, SPINT1, SPINT2, SPON1, SPPL2A, SPRING1, SPTBN1, SPTLC2, SQOR, SQSTM1, SREK1, SRI, SRM, SRP14, SRP19, SRP9, SRPRA, SRRM1, SRRM2, SRSF10, SRSF11, SRSF2, SRSF3, SRSF4, SRSF6, SRSF7, SRSF9, SSB, SSBP3, SSR2, SSR3, SSR4, ST13, ST14, ST18, ST6GAL1, ST6GALNAC1, ST6GALNAC6, STAP2, STARD10, STING1, STIP1, STK24, STMN1, STOML2, STX4, STXBP3, SUB1, SUCLG1, SUCLG2, SUDS3, SULF2, SULT1A1, SULT1B1, SUMO1, SUMO2, SUPT4H1, SUPT5H, SVBP, SYK, SYNCRIP, SYNGR2, SYPL1, SYT13, SYTL2, TAF10, TAF1D, TAF7, TAGLN2, TALDO1, TAMALIN, TAOK3, TAPBP, TAX1BP1, TAX1BP3, TBCB, TBCC, TBPL1, TBXAS1, TCAF1, TCEA1, TCEA3, TCEAL3, TCEAL4, TCEAL9, TCF12, TCF25, TCF7L2, TCIM, TCP1, TDG, TDP2, TECR, TENT5A, TENT5C, TERF1, TERF2IP, TESC, TFDP2, TFF1, TFF3, TFPI, TFRC, THOC2, THYN1, TIA1, TIMM13, TIMP1, TINAG, TINAGL1, TIPARP, TJP3, TKT, TLE5, TM4SF1, TM7SF3, TM9SF2, TMBIM1, TMBIM4, TMBIM6, TMC5, TMCC3, TMCO1, TMED7, TMEM106B, TMEM106C, TMEM123, TMEM141, TMEM14B, TMEM14C, TMEM176A, TMEM176B, TMEM179B, TMEM205, TMEM219, TMEM230, TMEM265, TMEM35B, TMEM37, TMEM45B, TMEM50A, TMEM54, TMEM59, TMEM61, TMEM63A, TMEM87A, TMEM97, TMEM9B, TMIGD1, TMOD3, TMPRSS2, TMPRSS4, TMSB10, TMSB4X, TMT1A, TNFAIP2, TNFAIP3, TNFRSF11A, TNFRSF11B, TNFRSF21, TNFRSF6B, TNFSF10, TNFSF13, TNIP1, TOB1, TOMM20, TOMM40, TOMM5, TOMM7, TOP1, TOP2B, TOX, TOX3, TP53I3, TPD52, TPH1, TPI1, TPM1, TPM4, TPMT, TPR, TRA2B, TRABD2A, TRADD, TRAF4, TRAM1, TRIM16, TRIM24, TRIM31, TRIP10, TRIP11, TRPM5, TRPM6, TSC22D1, TSC22D3, TSG101, TSPAN1, TSPAN13, TSPAN14, TSPAN15, TSPAN3, TSPAN5, TSPAN8, TSPO, TSPYL2, TST, TTC3, TTR, TUBA1A, TUBA1B, TUBA1C, TUBA4A, TUBB, TUBB2B, TUBB3, TUBB4B, TUFM, TUSC3, TXN, TXNDC17, TXNIP, TYMP, U2SURP, UACA, UAP1, UBA52, UBB, UBC, UBD, UBE2L3, UBE2R2, UBE2S, UBE2W, UBL5, UBQLN1, UBXN1, UBXN4, UCP2, UFC1, UFL1, UGP2, UGT2A3, UGT8, UPP1, UQCR10, UQCR11, UQCRC1, UQCRC2, UQCRFS1, UQCRH, UQCRQ, USH1C, USP16, USP22, USP3, USP53, USP7, USP8, UTRN, VAMP2, VAMP3, VAMP8, VAPA, VASP, VCL, VDAC1, VDAC2, VEZF1, VGF, VILL, VIM, VIPR1, VMP1, VPS13A, VPS13C, VPS35, VPS36, VPS4B, VPS72, VRK2, VRK3, VSIG2, VSIR, VSTM2L, VWA5B2, WAC, WASHC3, WASL, WBP1, WDR1, WDR83OS, WFDC2, WNK2, WSB1, WSB2, XAF1, XBP1, XRCC5, XRN2, YBX1, YPEL5, YTHDC1, YTHDF2, YWHAE, YWHAG, YWHAH, YWHAQ, YWHAZ, ZBED5, ZBTB10, ZBTB38, ZC3H13, ZCRB1, ZDHHC6, ZFAND2A, ZFAND5, ZFAND6, ZFHX3, ZFP36, ZFP36L1, ZFP91, ZFR, ZG16, ZKSCAN1, ZMYM2, ZMYND8, ZNF195, ZNF207, ZNF22, ZNF24, ZNF296, ZNF326, ZNF428, ZNF622, ZNF644, ZNF664, ZNF703, ZNF706, ZRANB2, ZZEF1
Column: EMS210296-supplement-data_file_S3.xlsx-Sheet1-Unnamed_6

Genes (1293): A2M, AAMDC, ABCA8, ABI3BP, ACAT2, ACKR3, ACOT7, ACP1, ACSL3, ACSL4, ACTA2, ACTB, ACTG1, ACTG2, ACTN1, ACTN4, ACTR2, ACTR3, ADAM28, ADAMDEC1, ADAMTS1, ADD3, ADH1B, ADH5, ADIRF, ADM, AEBP1, AGR2, AK2, AKAP12, ALDH1A1, ALDH2, ALDH7A1, ALKAL2, ALYREF, ANAPC11, ANGPTL1, ANGPTL2, ANLN, ANP32B, ANP32E, ANTXR1, ANXA1, ANXA2, ANXA5, AOPEP, AP2M1, AP2S1, APLP2, APOD, APOE, APP, AREG, ARF1, ARF4, ARFGAP3, ARGLU1, ARHGAP11A, ARHGDIA, ARID5B, ARL2, ARL6IP1, ARL6IP5, ARL6IP6, ARPC1A, ARPC1B, ARPC2, ARPC3, ARPC5, ARPP19, ASAP1, ASPH, ASPM, ASPN, ATAD2, ATF3, ATP1A1, ATP1B3, ATP2B1, ATP5F1B, ATP5F1E, ATP5IF1, ATP5MC1, ATP5MC3, ATP5MF, ATP5PD, ATP5PF, ATP6V0B, ATP6V0E1, ATP6V1G1, AURKAIP1, AXL, AZIN1, B2M, BACC1, BANF1, BAX, BBLN, BCAP29, BCL7C, BEX3, BGN, BHLHE40, BIRC5, BLOC1S1, BMERB1, BMP2, BMP4, BMP5, BOLA3, BPGM, BRD8, BRI3, BSG, BST2, BTG1, BTG3, BUB1B, BUB3, BZW1, C11orf96, C12orf57, C12orf75, C19orf53, C1QBP, C1QL1, C1QTNF2, C1QTNF3, C1R, C1S, C1orf122, C1orf21, C3, C7, CACYBP, CALD1, CALM1, CALM2, CALM3, CALU, CAMTA1, CAP1, CAPN2, CAPN6, CAPNS1, CAPZA2, CAPZB, CARD16, CARHSP1, CAV1, CAV2, CAVIN1, CAVIN3, CBX1, CBX3, CBX5, CCDC124, CCDC167, CCDC34, CCDC47, CCDC80, CCDC88A, CCL11, CCL2, CCN2, CCNA2, CCNB1, CCNB2, CCT2, CCT3, CCT5, CCT6A, CCT7, CCT8, CD151, CD276, CD302, CD44, CD46, CD59, CD63, CD74, CD81, CD82, CD9, CD99, CDC20, CDC50A, CDCA3, CDCA8, CDH11, CDH13, CDK1, CDK4, CDKN1A, CDKN2C, CDKN2D, CDKN3, CDV3, CEBPB, CEBPD, CENPA, CENPE, CENPF, CENPK, CENPM, CENPN, CENPU, CENPW, CENPX, CEP55, CERCAM, CFD, CFH, CFL1, CGGBP1, CHCHD2, CHCHD3, CHMP4B, CHRDL1, CIAO2A, CIAO2B, CILP, CIRBP, CISD2, CITED2, CKAP2, CKAP2L, CKAP4, CKAP5, CKLF, CKS1B, CKS2, CLEC11A, CLEC2B, CLIC1, CLIC4, CLSPN, CLTB, CLU, CMC2, CMC4, CMTM6, CNIH4, CNN1, CNN3, CNPY3, COL12A1, COL14A1, COL15A1, COL18A1, COL1A1, COL1A2, COL3A1, COL4A1, COL4A2, COL4A5, COL5A2, COL6A1, COL6A2, COL6A3, COLEC12, COMMD1, COMMD4, COMT, COPE, COPS9, COTL1, COX17, COX20, COX5A, COX6A1, COX6C, COX7A2, COX7C, COX8A, COXFA4, CPM, CPQ, CRIP1, CRIP2, CRISPLD2, CRYAB, CSE1L, CSF1, CSNK1A1, CSNK1E, CSRP1, CST3, CSTB, CTCF, CTNNA1, CTNNAL1, CTSB, CTSC, CTSF, CTSK, CTSL, CTSZ, CUTA, CXCL12, CXCL14, CYB5A, CYB5R3, CYBRD1, CYC1, CYCS, CYGB, DAB2, DBI, DCN, DCTN3, DCXR, DDAH2, DDIT4, DDX18, DDX21, DDX39A, DDX5, DEGS1, DEK, DEPDC1, DGCR6L, DHFR, DIAPH3, DKK3, DLGAP5, DMKN, DNAJA1, DNAJB1, DNAJB11, DNAJC15, DNAJC9, DNMT1, DPT, DRAP1, DST, DSTN, DTYMK, DUSP1, DUT, DYNC2I2, DYNLL1, DYNLT1, DYNLT3, ECE1, ECI1, ECM1, ECT2, EDF1, EDIL3, EDNRB, EEF1B2, EEF1D, EFEMP1, EFHD2, EGR1, EID1, EIF1, EIF1AX, EIF2S2, EIF3A, EIF3G, EIF3I, EIF3J, EIF4A1, EIF4A2, EIF4A3, EIF4EBP1, EIF4G2, EIF4H, EIF5, EIF5A, EIF5B, EIF6, ELN, ELOB, ELOC, ELOVL1, EMC7, EMD, EMID1, EMILIN1, EML1, EMP1, EMP3, ENAH, ENDOG, ENG, ENHO, ENO1, ENY2, EPHX1, EPS8, ERGIC2, ERH, ETFB, ETS2, EWSR1, EXOSC8, EXT1, EZH2, EZR, F2R, F3, FABP5, FADS1, FAM111A, FAM114A1, FAM174C, FAM20C, FARP1, FBLN1, FBLN2, FBLN5, FBN1, FBXO5, FBXW5, FCGRT, FDPS, FGF7, FGFR1, FGL2, FHL1, FIBP, FILIP1L, FKBP10, FKBP1A, FKBP3, FLNA, FLOT1, FN1, FNDC1, FOS, FOSB, FOXF1, FOXF2, FRZB, FSTL1, FTH1, FTL, FUS, FXYD1, FXYD5, FXYD6, GABARAP, GADD45A, GADD45B, GADD45G, GADD45GIP1, GALNT1, GAPDH, GGH, GINS2, GJA1, GLO1, GLRX3, GLRX5, GLT8D2, GLUD1, GLUL, GMNN, GNAI2, GNAI3, GNB1, GNB2, GNB4, GNG10, GNG11, GNG5, GPC1, GPC3, GPC6, GPNMB, GPS2, GPX3, GPX4, GSN, GSPT1, GSTM3, GSTO1, GSTP1, GTF2A2, GTF3A, GTF3C6, GUCY1A1, GUK1, GYPC, H1-10, H1-2, H2AX, H2AZ1, H2AZ2, H3-3A, H3-3B, H4C3, HACD3, HADH, HAPLN1, HAT1, HAUS1, HCFC1R1, HDGF, HDLBP, HES1, HES4, HGF, HHIP, HIF1A, HIGD1A, HINT1, HINT2, HLA-A, HLA-B, HLA-C, HLA-E, HM13, HMG20B, HMGA1, HMGB1, HMGB2, HMGB3, HMGN1, HMGN2, HMGN3, HMGN4, HMGXB4, HMMR, HNRNPA1, HNRNPA2B1, HNRNPA3, HNRNPAB, HNRNPD, HNRNPF, HNRNPK, HNRNPL, HNRNPM, HNRNPR, HNRNPU, HP1BP3, HPRT1, HSBP1, HSD17B2, HSP90AA1, HSP90AB1, HSP90B1, HSPA1A, HSPA1B, HSPA5, HSPA8, HSPA9, HSPB1, HSPB6, HSPD1, HSPE1, HTRA1, HTRA3, ICAM1, ICMT, ID1, ID3, IDH2, IER2, IER3, IER3IP1, IFI16, IFI27, IFITM1, IFITM2, IFITM3, IFT25, IGF1, IGFBP3, IGFBP4, IGFBP5, IGFBP6, IGFBP7, IKBIP, IL1R1, IL32, IL6ST, ILF2, ILF3, ILK, IRF1, ISCU, ISG15, ISG20, ISLR, ITGA1, ITGA5, ITGAE, ITGB1, ITGB1BP1, ITGB3BP, ITIH5, ITM2A, ITM2B, ITPRIPL2, JAK1, JMJD8, JPT1, JTB, JUN, JUNB, KCNN3, KDELR2, KHDRBS1, KIF11, KIF20A, KIF20B, KIF22, KIF23, KIF2C, KIF5B, KLF6, KLF9, KMT2E, KNL1, KPNA2, KPNB1, KREMEN1, KRT10, KRT18, KTN1, LAMA2, LAMA4, LAMB1, LAMC1, LAMTOR2, LAMTOR5, LDHA, LDHB, LGALS1, LGALS3, LGALS3BP, LHFPL6, LIMA1, LIMS1, LMF2, LMNA, LMNB1, LMNB2, LMO4, LOX, LOXL2, LPP, LRP1, LRPAP1, LRRFIP1, LSM2, LSM3, LSM4, LSM5, LSM7, LSM8, LSP1, LTBP4, LTBR, LUM, MACROH2A1, MAD2L1, MAD2L2, MAGOHB, MAN1A1, MANF, MAP1B, MAP1LC3A, MAP3K20, MAPRE1, MARCKS, MATN2, MAZ, MCAM, MCM3, MCM4, MCM7, MCUR1, MDH1, MDH2, MDK, MEA1, MFAP2, MFAP4, MFAP5, MFGE8, MGLL, MGP, MGST3, MICOS10, MIF, MIS18BP1, MKI67, MMP1, MMP10, MMP14, MMP2, MMP23B, MMP3, MNS1, MORF4L2, MPG, MPHOSPH6, MPZL1, MRPL13, MRPL14, MRPL20, MRPL3, MRPL33, MRPL36, MRPL41, MRPL51, MRPL52, MRPS16, MRPS6, MSN, MT-ATP6, MT-ATP8, MT-CO1, MT-CO2, MT-CO3, MT-ND3, MT-ND4, MT-ND4L, MT1X, MT2A, MTCH2, MTHFD1, MXRA5, MYADM, MYC, MYDGF, MYH9, MYL12A, MYL12B, MYL6, MYL9, MYLK, MYO1C, MZT1, MZT2A, MZT2B, NAA20, NAA38, NACA, NAMPT, NAP1L1, NAP1L4, NASP, NBL1, NCAPD2, NCAPG, NCOA7, NDC80, NDN, NDUFA12, NDUFA2, NDUFA6, NDUFA9, NDUFAB1, NDUFB1, NDUFB2, NDUFB3, NDUFB4, NDUFB6, NDUFB9, NDUFC2, NDUFS5, NDUFS6, NDUFS8, NDUFV2, NEDD8, NELFE, NENF, NFIA, NFIB, NFKBIA, NHP2, NID1, NME1, NME2, NME4, NNMT, NOLC1, NOP10, NOP53, NPC2, NPM1, NPTN, NRG1, NRM, NSG1, NTAN1, NUCB2, NUCKS1, NUCLEOLIN, NUDCD2, NUDT1, NUDT5, NUF2, NUP62, NUPR1, NUSAP1, NUTF2, OAF, OGN, OLFML3, OMD, P4HB, PA2G4, PABPC1, PAFAH1B3, PALLD, PALM2AKAP2, PARK7, PARP1, PARVA, PAXX, PBK, PBRM1, PCDH18, PCLAF, PCMT1, PCNA, PCOLCE, PDAP1, PDCD5, PDGFD, PDGFRA, PDGFRL, PDIA4, PDIA6, PDK4, PDLIM1, PDLIM3, PDLIM4, PDLIM7, PDPN, PEA15, PEBP1, PFDN2, PFN1, PFN2, PGAM1, PGK1, PGP, PGRMC1, PHF14, PHF19, PHGDH, PHLDA1, PHLDA2, PHPT1, PI16, PID1, PIGX, PIK3R1, PIMREG, PIN1, PITX1, PKIG, PKM, PLAC9, PLAT, PLAU, PLAUR, PLD3, PLEKHO1, PLIN3, PLK2, PLOD1, PLP2, PLPP1, PLPP3, PLTP, PMM1, PMP22, PNRC1, POGLUT3, POLD2, POLE4, POLR2E, POLR2J, POLR2L, POMP, POP7, POSTN, PPA1, PPA2, PPDPF, PPIA, PPIB, PPIC, PPP1CA, PPP1R14A, PPP1R14B, PPP1R15A, PPP4C, PRC1, PRDX1, PRDX3, PRDX4, PRDX6, PRELID1, PRELP, PRKAR1A, PRMT1, PRNP, PROCR, PROS1, PRPF40A, PRPSAP1, PRR16, PRRC2C, PRSS23, PSAP, PSIP1, PSMA1, PSMA2, PSMA3, PSMA4, PSMA6, PSMA7, PSMB1, PSMB2, PSMB3, PSMB5, PSMB6, PSMB9, PSMC3, PSMC5, PSMC6, PSMD14, PSMD2, PSMD7, PSMD8, PSMD9, PSME1, PSME2, PSMG2, PTBP1, PTCH1, PTGER2, PTGES3, PTGR1, PTGS1, PTMA, PTMS, PTN, PTP4A2, PTS, PTTG1, PTX3, PXDN, PXMP2, RAB13, RAB31, RAB32, RAB34, RAB5C, RAB5IF, RAB7A, RACGAP1, RAD21, RAD23A, RAD51AP1, RALY, RAMP1, RAN, RANBP1, RARRES2, RASSF1, RBBP7, RBM17, RBM3, RBM8A, RBMS1, RBMX, RBP1, RBPMS, RBX1, RCN1, RCN2, RDX, RECQL, REXO2, RFC2, RGS10, RHEB, RHOA, RHOC, RNASE4, RNASEH2B, RNF5, RNF7, RPA2, RPA3, RPL10A, RPL18, RPL24, RPL26L1, RPL30, RPL35, RPL36, RPL4, RPL8, RPL9, RPLP0, RPN2, RPS13, RPS17, RPS21, RPS25, RPS26, RRAS, RRBP1, RRM1, RRM2, RTN4, RTRAF, RUVBL2, S100A10, S100A11, S100A13, S100A16, S100A4, S100A6, SAC3D1, SAE1, SARNP, SAT1, SBDS, SCAND1, SCARA3, SCARA5, SCN7A, SCPEP1, SDC2, SDCBP, SEC61B, SEC61G, SELENOH, SELENOM, SELENOP, SELENOS, SEPTIN10, SEPTIN11, SEPTIN2, SEPTIN7, SERBP1, SERF2, SERPINB6, SERPINE1, SERPINE2, SERPINF1, SERPING1, SET, SFPQ, SFRP1, SFRP2, SGCB, SGO2, SH3BGRL3, SH3GL1, SIGMAR1, SIVA1, SKA2, SKA3, SLBP, SLC25A1, SLC25A5, SLC2A3, SLC2A4RG, SLIRP, SLIT3, SMC1A, SMC2, SMC3, SMC4, SMIM10, SMIM3, SMS, SMTN, SNF8, SNRPA, SNRPA1, SNRPB, SNRPC, SNRPD1, SNRPD2, SNRPE, SNRPF, SNRPG, SNU13, SNX7, SNX9, SOCS3, SOD2, SOD3, SOX4, SPARC, SPARCL1, SPATS2L, SPC25, SPDL1, SPON2, SPRY1, SPTBN1, SPTSSA, SQSTM1, SRM, SRP9, SRPX, SRSF10, SRSF2, SRSF3, SRSF5, SRSF7, SRSF9, SSB, SSNA1, SSPN, SSRP1, SSU72, STAT3, STMN1, STMN2, STMP1, STOM, STRAP, STX2, SUB1, SULF1, SUMO2, SUMO3, SUN2, SURF4, SUZ12, SVIL, SYNCRIP, SYNE2, TAGLN, TAGLN2, TALDO1, TAX1BP1, TAX1BP3, TBCB, TBX2, TCERG1, TCF21, TCF4, TCIM, TFDP1, TFPI, TGFB1, TGFB1I1, TGFBI, TGFBR2, THBS1, THBS2, THBS4, THY1, TIMM10, TIMM13, TIMM17B, TIMP1, TIMP2, TIMP3, TK1, TM4SF1, TMED9, TMEM106C, TMEM123, TMEM147, TMEM14A, TMEM158, TMEM160, TMEM176A, TMEM176B, TMEM18, TMEM208, TMOD3, TMPO, TMSB10, TMSB15A, TMSB4X, TMX1, TNC, TNFRSF11B, TNFRSF12A, TNFRSF1A, TNFRSF6B, TNFSF10, TNXB, TOMM5, TOMM6, TOMM7, TOP2A, TPGS2, TPI1, TPM1, TPM2, TPM3, TPM4, TPRKB, TPT1, TPX2, TRAM1, TRAPPC1, TRIM28, TRIOBP, TROAP, TRPA1, TSC22D1, TSC22D3, TSLP, TSPAN4, TTC3, TUBA1A, TUBA1B, TUBA1C, TUBB, TUBB4B, TUBB6, TUBG1, TUFM, TWSG1, TXN, TXNDC17, TXNIP, TXNL1, TXNL4A, TYMP, TYMS, UBA2, UBALD2, UBB, UBC, UBE2A, UBE2C, UBE2D2, UBE2D3, UBE2E3, UBE2I, UBE2L3, UBE2N, UBE2S, UBE2T, UBE2V1, UBE2V2, UBL5, UBXN2A, UFD1, UQCC2, UQCR10, UQCRC1, UQCRH, UQCRQ, USP1, UXT, VAMP2, VAMP5, VBP1, VCAM1, VCAN, VCL, VDAC1, VDAC3, VEGFA, VIM, VKORC1, VPS29, VSTM2A, WARS1, WDR1, WFDC1, WLS, WNT5A, XPO1, YBX1, YBX3, YWHAB, YWHAE, YWHAH, YWHAQ, YWHAZ, ZC3H15, ZCRB1, ZEB2, ZFAND5, ZFP36, ZFP36L2, ZWINT
Column: EMS210296-supplement-data_file_S4.xlsx-Sheet1-Unnamed_6

Paper: PMC7618341 (part 2 of 3)
